Paper: PMC12318663
Gene lists read by software from the paper's tables and supplementary files (Rummagene). Names were converted to human gene symbols, whatever the organism studied; row order is not kept.

Column: v1.xml-Table_1-Solved_Gene
Genes (6): ATXN7, DMPK, FMR1, GLS, HTT, RFC1
